Paper: PMC8081893
Gene lists read by software from the paper's tables and supplementary files (Rummagene). Names were converted to human gene symbols, whatever the organism studied; row order is not kept.

Column: fimmu-12-602963.nxml--Neutrophil_Subtype
Caption: Neutrophil surface markers change to facilitate altered functions as the neutrophil matures ( **Table 2**)  Neutrophil surface marker expressionCD66bCD15CD33CD49dCD10CD11bCD11cCD18CD34CD16HLA-DRCD24CD87CD35CD62LCXCR2CXCR4CD177
Genes (7): CD33, CEACAM8, CXCR2, CXCR4, FUT4, MME, SELL

Column: fimmu-12-602963.nxml--Surface_marker
Genes (13): CD177, CD24, CD33, CD34, CEACAM8, CR1, CXCR2, CXCR4, FUT4, ITGB2, MME, PLAUR, SELL
